Paper: PMC10022822
Gene lists read by software from the paper's tables and supplementary files (Rummagene). Names were converted to human gene symbols, whatever the organism studied; row order is not kept.

Column: Table_4.xls-Table_S4-gene_name2
Caption: and autophagy. The interactions between prognostic genes and target protein-coding genes are apparent ( **Table S4**)  The expression correlation of target protein-coding genes and prognostic genes, assessed using Pearson correlation analysis  Click here for additional data file
Genes (11): ABL1, ATP1A1, ERBB2, HDAC1, HDAC2, JUN, NR3C1, PLK1, PRDX5, SLC7A11, VEGFA

Column: Table_3.xls-Table_S3-Hugo_Symbol
Caption: RYR1, PCLO, KMT2D, FAT4, MUC16, OBSCN, ANK3, SYNE1, CSMD3 and LAMA1( Figure 7H , **Table S3**)  The OR of deferentially mutating genes in patients of the low- and the high-risk groups  Click here for additional data file
Genes (13): ANK3, CSMD3, FAT4, KMT2C, KMT2D, LAMA1, MUC16, OBSCN, PCLO, PLEC, RYR1, SACS, SYNE1
